Paper: PMC11451172
Source: Rummagene, which extracts columns of genes from supplementary tables. Genes are given as human symbols even where the study used another organism, and not in the table's order.

Column: 12913_2024_11687_MOESM4_ESM.xlsx-Sheet1-Unnamed_0
Genes (8): C12orf57 C2 C3 C4A C5 C6 C7 C9
